Source: Rummagene, which extracts columns of genes from supplementary tables. Genes are given as human symbols even where the study used another organism, and not in the table's order.

Genes (11): ADAMDEC1 CCL17 CHIT1 DCSTAMP FBP1 GM2A LTA4H LYZ MMP12 SLAMF8 SLC28A3
Column: nihpp-2024.12.27.24319708v1.nxml-Table_1-Specifically_overexpressed

Genes (12): ANAPC11 DYNLL2 GADD45GIP1 GNA11 HNRNPM MRFAP1 MRPL12 NDUFAF8 RABL6 STUB1 TAF13 TXNL4A
Column: nihpp-2024.12.27.24319708v1.nxml-Table_1-Unnamed_4

Genes (5): IFNA13 IFNA21 IFNA6 IFNK IFNL4
Column: media-1.pdf-0-Unnamed_0

Genes (5): IFNA14 IFNA7 IFNB1 IFNL1 IFNW1
Column: media-1.pdf-0-Unnamed_1

Genes (6): CCL25 CCL3 CCL3L3 CCL4L2 CXCL11 CXCL3
Column: media-1.pdf-45-Unnamed_1

Genes (6): CCL19 CCL21 CCL24 CCL8 CXCL8 XCL2
Column: media-1.pdf-45-Unnamed_2

Genes (6): CCL1 CCL11 CCL15 CCL28 CXCL10 CXCL14
Column: media-1.pdf-45-Unnamed_3

Genes (6): CCL26 CCL4 CCL5 CCL7 CXCL12 CXCL13
Column: media-1.pdf-45-Unnamed_5

Genes (7): DYNLL2 GNA11 MRPL12 RABL6 STUB1 TAF13 TXNL4A
Column: media-1.pdf-52-MRFAP1

Paper: PMC12191085
